Source: Rummagene, which extracts columns of genes from supplementary tables. Genes are given as human symbols even where the study used another organism, and not in the table's order.

Genes (1045): ASAP1, PGM1, HSPE1, BTG1, FILIP1, SFPQ, HOXA5, CCDC34, TPI1, HIF3A, TUSC2, PSAT1, SF3A2, PPDPF, EXOSC8, PTPRS, CKAP4, DIPK2A, PLAGL1, ATAT1, FTH1, GADD45GIP1, CEP15, NHLH1, RACGAP1, AP3S1, SRBD1, PRTG, SUMO3, RTN1, COX7A2, BEX3, MRPL41, ST6GAL2, IGDCC3, TUBA1B, NOTCH1, ENC1, DRAXIN, NR2E1, AGO3, CNFN, ODC1, IDH2, HBA1, ATP5MG, SEC61G, MT-ATP6, RGS16, MZT2A, PAK2, GLI3, SKP1, ACTL6B, FOXP1, ADAMTS9, RNF139, REXO4, SRP9, SNRPF, MAB21L1, PCLAF, SLC71A2, DDX5, TMEM35A, DDIT4, EEF1E1, EEF2, SULF1, CALM2, YAP1, ZNF536, HMGB1, CDK1, MAPRE3, TMED2, HES6, ZNF462, RPS2, ATP6V0E1, SDC2, SSTR2, MRPL42, RHOA, CLSPN, WDR36, LIX1, HELLS, PRPH, COL1A1, AAMDC, HSP90AA1, SDCBP, RCL1, MYO10, CLU, CCN1, PM20D2, PET100, CYB5D2, HSPA6, OIP5, ZNF217, NAE1, VOPP1, PTPN12, COXFA4, HAT1, CDH2, PGRMC1, DNAJC4, RAC1, TMA7, METTL26, MEIS1, RPL30, MKLN1, BUB3, POLR2J3, MTCH1, KIRREL2, TRIM24, NREP, MLF1, SOX9, GNAI2, GOLPH3, TOP2A, GLUD1, RPS27, SPON1, EIF3E, RPS29, HMGN2, RPS8, TM9SF3, TOP2B, PFDN2, SCAND1, POLR2L, BASP1, TFAP2D, ACTR6, MARCKSL1, GMNN, DDC, FLRT3, ZIC2, MED31, NTRK2, DOK5, MIX23, CKS1B, LY6H, MRFAP1L1, FABP7, SDF2L1, CXADR, TAGLN3, ASS1, PPIA, RPS20, CCNI, HOXA3, RAD21, ZNF706, SMG1, ASAP2, TFAP2C, LTBP1, PLIN2, UNG, CRMP1, HBZ, FBXL15, KIF11, YWHAQ, MEIS2, SLC35F1, GMFB, TMEM59, PABPN1, NFIA, MFAP2, HIF1A, E2F3, CCDC112, COL4A5, RANBP1, PRELID1, IVNS1ABP, RBFOX1, VIM, YTHDF2, CKS2, FMNL2, TIA1, SERF2, TMSB4X, YY1, RTN3, TSPAN6, SARAF, ZIC5, PNRC1, NOP10, CTBP1, MZT1, MORF4L2, KLHDC8A, STK25, NUDT21, ATP5MJ, NFYB, WEE1, POMP, ABRACL, YWHAZ, AFDN, VAT1, MRPS26, TAGLN, PPP2CA, NAV1, TSHZ1, PPP4C, ACTL6A, TIFA, POGK, RDX, EEF1A1, EFNA4, ADNP2, NEDD1, EPHA4, UQCR10, TAB2, NASP, PEG3, SFRP2, TLCD3B, GANAB, ADAMTS6, VCAM1, EFNA5, RPL22L1, SRSF11, PCBP2, SMC3, NSG1, SMARCC1, LAPTM4B, NEUROG2, PCDH9, BNIP3, MT1X, TPM1, PPA2, GTF3A, CTDSPL2, SH3BGRL3, GPC2, RPS21, FOXO3, TMEM47, VPS51, SNRPE, UQCRFS1, TIMP1, FUS, CREB5, RAB3A, QSER1, MROH8, TFAP2B, LRRN1, CLTA, KAT8, MRPS28, SRSF6, TUBA1C, MAB21L2, NR4A2, NDUFA13, TSLIG3B, ZFAND6, DDX18, ATP5MK, DARS1, HDAC2, CNTNAP2, IRF2BPL, S1PR1, VRK1, PDS5A, TSTD1, CENPF, OTX2, TMSB15A, SPP1, ZWINT, IGF2BP3, RPL7, XPO1, MRPS34, RGS2, COX20, PRKDC, NCBP2AS2, OGA, EPHA7, MTPN, MOB1A, GCA, GAPDH, VCAN, RPL22, LHFPL6, ZFAND5, FOS, UBE2R2, SYT4, TAF1D, QKI, MT-ND1, TMEM14A, RTN4, SHH, DCXR, TCF4, SH3BGRL, LSM4, ZSCAN18, PSMA3, TEX30, SRI, ROMO1, TGIF1, TPBG, NKAIN3, APP, TOP1, MRPL13, SUMO1, UHRF1, POLR2K, BCL11A, B3GAT2, PTTG1, PTPRZ1, SYPL1, COX5A, DTL, ELAVL2, ATP6V1G1, PSMD3, MED30, SST, H3-3B, MSL1, SP8, MT-ND4, IMP3, COX6C, CRABP2, CDC20, CAPG, STT3B, RBP1, ITGB3BP, TPT1, SALL1, SFRP1, HNRNPU, TTYH1, RPL37, UQCC2, PBK, RPLP2, TFF3, WAC, CISD2, YWHAH, IER3IP1, DHX33, KMT2A, SMARCB1, PRDX3, GNAI3, RPL18, PLEKHG1, PHF14, NPM3, ANP32B, CADPS, ENAH, NDUFC1, PSMA2, RPS17, IFT25, CBX5, CCND1, NOP53, CBX3, HSPA5, MAGOHB, AKIRIN2, MAD2L1, HMGN3, IGF2BP2, ID4, SPC25, RPS16, IDH1, FAM241B, NUDCD2, RCN1, CASP2, TRMT11, STOX2, HSBP1, FAM217B, MRPL23, MT-ND2, GGH, COL3A1, HMGB2, BZW1, TAC3, ABI2, LSM6, KIF15, TMEM167A, SNX3, CKB, TCEAL9, MYL12A, NELL2, SMIM20, CLTC, GUK1, PFDN4, FSCN1, H2BC9, APLP1, EIF4G2, TRA2A, TGFBR1, NUDT11, MDFI, HBG1, RPS6, EIF5A, LDHB, MAGI1, IMMP1L, TCF7L2, COX17, RBM42, CELF1, ATP1B3, DPY30, PPP1CC, ZNF428, IRF2BP2, BUB1B, VCP, ALKBH7, ZNF770, FABP5, GLCCI1, RPS23, RTL6, FEZ1, FTL, PRRC2C, TPM2, PAPOLA, CFL2, RPL35, RIMOC1, UBE2C, YTHDF3, CD99, SNRNP40, DDR1, TAL2, DLL1, EEF1D, REST, MAP1LC3B, MT-CYB, ZBTB10, RPS10, RPL41, ID2, MYCN, COL1A2, DLGAP5, TTC3, RPA3, AK4, SMIM30, DPYSL4, SUZ12, SEMA3C, KHDRBS1, RPS27L, SLC38A2, NFIB, NOVA1, CCNB1, AGO1, DNAJC1, SMAD5, NEFM, TLE4, CRABP1, NNAT, MDK, SDHD, KIF1B, SPARC, SMC2, HNRNPF, MYL9, HNRNPH1, JARID2, PRDX6, SRSF5, ITM2B, NLGN1, PTN, NOTCH2, HNRNPD, SF3B6, RPRM, ID1, FHL1, WLS, ALG8, DBN1, RPS14, THAP12, HMGA1, NOL7, RAB13, G3BP1, PXDN, RPL29, UBL5, MAGOH, EIF3L, TMEM181, TERF2IP, H2AZ2, IPO7, PTP4A2, CXCR4, LITAF, PIMREG, KNOP1, PABPC1, DUSP1, DACH1, TMEM131, EEF1B2, TSHZ2, EIF4EBP2, NAA10, RPL35A, MAPK10, STMN1, USP47, RPS3, BIRC5, PHLPP1, RPL7A, UQCR11, BET1, ARL6IP6, ID3, PSMB3, CLIC4, SPCS2, HDAC9, H2AZ1, TBL1XR1, MID1, PHIP, SVIP, JADE1, NSG2, AP1S2, RND3, LIX1L, HES1, SNCG, OCIAD2, XYLT1, RPS12, TFAP2A, TM7SF2, HOXB5, BAZ1A, DCP2, DDAH2, MARCKS, EFNB2, NUP37, NKX2-2, SPIN1, PCDH17, REX1BD, TCF7L1, ZC3H11A, DCX, MAGEF1, ERH, NPC2, KIF20B, OSTC, HNRNPAB, SF3B1, PLK1, KAT6A, HMGCS1, TBCC, SQLE, RPLP0, RRAGA, EIF4E, C1QTNF4, CALM3, CNN3, MAPK1, MACROH2A1, SOX11, NACA, PEA15, CCNA2, HIGD1A, MAP1LC3A, MKRN1, FOXK1, RPS7, CALD1, PAIP2, MACROH2A2, GAS1, AMD1, GULP1, LAMTOR2, RAD23B, DDX3X, HNRNPA0, ARF4, AMBN, KDM3B, TRA2B, SREK1, YBX1, CKLF, KCTD6, ETNK1, IFITM3, GSTP1, CNPY1, IPO5, RTKN2, SRSF2, PPP1CB, ITGAE, DNAJB6, GNAQ, PCNP, RPS18, KAT6B, ANP32E, COPS8, CENPN, CST3, RASGRP1, NUP50, HMGN5, FOXP2, PUM2, MOB3B, TRAP1, SLAIN1, RAB2A, HSPH1, ARL6IP1, LSM5, MAPT, AZIN1, PA2G4, TOMM5, DNPH1, TJP1, ANAPC16, CELF4, POGZ, ATP6AP2, EIF5B, HEY1, PGLS, RDH10, TMX1, TMEM123, LHX2, SOX3, HBE1, KLC2, KPNA2, PPP1R15A, P4HB, SKP2, NOTCH3, CKAP2, LGALS1, MZT2B, HEY2, CAND1, HIPK2, WTAP, TSPAN13, NUF2, ACTG1, GDAP1L1, CCND2, CYC1, MPPED2, ARRDC3, ARX, TRIM59, RMI2, MPHOSPH6, CBFB, PBX3, CARHSP1, ACTR3, COPS9, MED28, ANP32A, BCHE, ZBTB44, JTB, GTF2I, ARL6IP4, ATP5MF, CDC42, TMSB10, RPS28, RPL39, ANTXR1, LAMP5, PUM1, SNRPD1, PTTG1IP, NDUFA5, GPC4, SNRPG, EMX2, SRP14, ATRX, TUBB2A, SCAF11, SMAD4, RPS27A, LMNB1, CCNB2, FZD3, EPM2AIP1, GADD45G, RBM25, DALRD3, RACK1, DHX9, MGST1, DEK, TAFA4, ADGRG1, RPS11, ZFP36L2, SF1, DAAM1, SLC38A1, RPL5, LEF1, PITX2, HBA2, HOXB3, TUBB4B, DMRTA1, TMPO, PAX3, CENPK, RASAL2, GET1, SAXO6, MORF4L1, ARID2, ADRA2A, PRAF2, TMEM258, FANCL, S100A11, EIF1AX, ATP5MC2, SETBP1, PLP1, COL4A6, CHMP5, MIF, CNOT6L, CLIC1, KIF5B, FAAP20, C1orf122, DUSP4, RBX1, LBR, PPA1, EFHD1, EN1, SELENOS, UBE3A, RAB8B, MAT2B, PSMA4, JKAMP, IST1, DNAJB1, ADNP, ENO2, PFN1, HNRNPM, ONECUT2, RSPO3, TUG1, CNOT6, GOLIM4, HMGN1, PDCD10, RPS15, PPIL3, RHOBTB3, ASPM, DYRK2, PAM, SMNDC1, PRPF38B, SCRG1, CENPU, HDIP1, BBLN, MPST, RPL9, PCBP4, FAT1, ARID1A, TMA16, DPYSL2, NEFL, ATP5ME, JUND, RPL36, CDON, PPP3CA, AK6, SLIRP, RBPJ, COMMD7, ZNF292, DNAJA1, B2M, SON, SOX2, OSBPL8, OST4, DDX46, PLS3, SEC11A, RPL10A, PFDN1, PNISR, FKBP4, ELAVL1, CCNY, ATP1A3, ATP5F1E, KLF6, LHX1, TAC1, GCSH, CAPZA2, ZNF22, GPM6A, AGO2, HMGA2, GGCT, STRN3, CNIH4, USP1, NUSAP1, SET, PARPBP, SUB1, OLFM3, CNBP, DRAP1, PCP4, CDCA7, DMRTA2, FAM162A, CXXC4, CRYGD, DUT, H4C3, STMN2, FOXA2, CAPRIN1, MRPL40, EIF3F, PPIG, LDHA, MLLT11, TRIM33, EIF3A, PDIA6, PSIP1, FBXO5, RND2, RPS15A, HS6ST2, DDX17, RPL4, CAMTA1, SS18L2, HAPSTR1, PLEKHA5, CACHD1, RPL34, PSMD10, SIVA1, MED19, RBBP6, SYNCRIP, STAT1, MYEF2, SNRPB, KIF21A, RSL24D1, CNTLN, NDUFB2, NPM1, NUCKS1, UBE2T, HBG2, MT-CO3, C11orf58, PLAG1, HDGF, CD24, SMARCAD1, TSPO, NAB1, FEZF2, CENPQ, UQCRQ, MT-CO1, KHSRP, HSPA1A, EHBP1, SSRP1, TRIR, MKI67, RALY, MT2A, SCD5, UBP1, SYNE2, RBM26, CD164, ZNF532, RPSA, PCBP1, IFI44L, HSPA1B, MRPL50, TMEM97, RPL13, ITGA2, PPM1G, MPDZ, CYP26A1, ECT2, TFAM, SLC22A17, SHISA2, LUM, NSD3, FAM181A, FBXO11, ZFP36L1, BPTF, CTNND1, ATP5PF, MBTD1, NAP1L1, SDHAF3, UBE2D2, OXR1, FOXG1, P4HA1, RAB11FIP2, PCNA, IL13RA2, AURKB, CCDC14, RGMB, PAX6, RBBP4, SNRNP70, CTNNB1, GINS2, PALLD, COMMD10, SMARCA4, UBE2D1, C5orf24, CENPW, SERP2, LAPTM4A, SLC5A3, ACOT7, BTF3L4, SOX5, NDFIP1, SMC4, TUBB2B, PCOLCE, PHF10, TOPORS
Column: 41593_2020_794_MOESM3_ESM.xlsx-4_DE_Across_Areas_By_Individual-Unnamed_30
Caption: Supplementary Tables 1–12

Genes (606): BOD1, JUN, RPS15A, TRAPPC5, TMEM160, EXOC5, TFPI, NDUFS5, FJX1, SNAPC3, LUM, LITAF, PSMD3, SFRP1, SFPQ, GADD45G, OCIAD2, BRD3, COX7B, NDUFB3, UBE2E3, MFAP2, PDCD10, GNB2, CXXC5, SET, SF3B2, ATP5MC2, MGST1, PDIA4, PAM, TUBB2B, UQCR10, DAAM1, TPM1, RPP21, HSPA1A, TOMM40, PPP1CB, SNRPF, TMEM123, TFAP2B, POMC, NDUFA5, TTC3, DBI, CCNB1, CLYBL, LGALS1, IER2, PLP1, UQCRQ, RPL31, TMSB10, DYNLT2B, CRIP2, SLC3A2, RGMA, TIMP3, ID2, BTF3L4, PPP1R1A, MAPK1IP1L, MEIS2, GNG3, NDUFC1, SNX3, GYPA, VAMP2, MRPS24, ITM2B, TERF2IP, PTMA, PSAP, H1-0, SLC35F1, SEC62, RPS29, RPL26, ATP1B1, ELAVL2, EIF4A2, SEC11C, LIMD2, RTN3, DNAJB1, IFITM3, ZNG1A, P4HB, RPS24, HES4, MORF4L1, NDUFA6, RPL28, RPL27A, SMARCB1, NNAT, NEFM, KCNQ2, TAGLN3, UQCR11, LAMTOR5, RPL30, PDPN, SCAND1, MT-CO3, RPL9, LSM6, H1-10, ATP5F1E, RSPO2, ERGIC3, NREP, HOXA2, SDC2, ATP5MF, VCAN, MEST, HSPE1, MTDH, DLL3, KPNA2, TLE4, RFX4, RPS13, CAPZA2, TPBG, SCOC, FKBP8, MIF, FABP5, MT-ATP6, FRG1, SPAG7, AKIRIN2, DBN1, HNRNPA1L2, ELOB, MDH1, CETN2, KLHDC8B, SSBP2, RPL36A, SPRY1, CTHRC1, CCL2, PTP4A1, PTMS, FUS, SOX11, LAMTOR2, MCM7, COL3A1, PGAM1, MOB1A, CDKN1B, CISD2, PPDPF, PEG10, SNCG, CHP1, HNRNPDL, PAFAH1B2, RNF139, COX7C, RPS19, PTPRS, CLIC1, H3-3B, BASP1, RPS21, LEF1, EMX2, HNRNPC, COPS9, RPL5, PCSK1N, THYN1, SEC61G, RPS28, TUBB, UQCRH, RPS25, HNRNPA0, FRZB, POLR2F, JPT1, TSTD1, PLK1, NDUFB4, BCHE, RPRM, OTX2, RND2, RPL8, LGI1, PAX6, RPL10, DCN, NLRP1, CCNE2, RPL12, ZFAND6, RPLP2, RDX, MARCKS, ENO1, CMC2, NEFL, NKX2-1, CENPF, GAP43, RPLP1, AP2M1, MARCKSL1, RPL34, JUNB, PLD3, NDUFA13, MAPK10, ATP5ME, ARF6, TBCA, TGFBI, TMEM14A, CCNG1, ELOC, ARPC4, SMARCA4, EMC10, HES6, TUBA1B, WNT2B, RPL35, MAP7D1, TUFM, CNPY1, AKAP8L, RPL39, MT-ATP8, DDX18, RPL4, RSPO3, DYNLT1, STX8, BTG2, SINHCAF, PRSS23, PPIL4, FABP7, ATOX1, MLLT11, CARHSP1, COL4A2, CNTFR, MBIP, POU3F2, ELAVL4, RBM3, FLRT3, RPL37A, MRPL23, GCSH, DCAF13, H4C3, KLF3, MCRIP1, NDUFC2, ENPP2, RPL23, NME2, TPM2, BSG, METRN, RAP1B, RPS18, TPI1, RPSA, COTL1, MSI1, IGFBP2, RPL18, RPL22, TPD52, PUF60, KLC1, RPL41, INA, RPRML, ETFRF1, TUBB4B, DUSP16, NDUFA3, PRTG, GJA1, OST4, AASDHPPT, BNIP3, VEGFD, COX17, RPL27, S100A11, SNRPB, TLE1, CIRBP, SOX3, DYNC1I2, RBX1, EIF3L, TOP2A, DPYSL4, C17orf75, TXN, TCEAL9, NUSAP1, RPL23A, PFKL, UBE2S, PBX1, ZNF428, CTNNB1, CFL1, SFRP2, WLS, AURKB, ATP5F1B, APLP1, BTG3, ZNF706, UQCC2, UBC, HBG2, BAG6, FAU, CRYZ, BOC, HSP90AA1, IRX2, RPS2, DLK1, RPL7A, ISYNA1, RPAIN, NDUFB8, TMEM38B, UHRF1, EEF2, GPM6A, ID1, GNG2, CNTNAP2, GSTO1, GABARAP, CXADR, GSTP1, VXN, CRABP2, MRPS6, TUBB2A, FOS, TKT, CD24, KIF5B, SMIM8, CD164, UBL5, SPCS2, FBLN1, MKRN1, LHX5, TRAM1, SERF2, DCLRE1C, TMA7, UBE2V2, HMGB2, TMEM258, LRRN3, LY6E, HNRNPH1, NDUFA1, SOX2, ARRDC3, RPS8, TTYH1, POLR2L, PPP1CC, DCX, PTOV1, RPS27, PNISR, SKIL, SRP9, EPHA7, CAMTA1, WNT7A, RHBDD2, EXOSC8, CKB, ROMO1, KRT19, NASP, PON2, MZT2A, VPS29, GAPDH, FGFBP3, CXCR4, BTG1, TUBA1A, RPS12, PIN4, FANCL, KTN1, TMX1, SLC2A1, ARL4A, SRSF5, SRSF9, EIF4G2, RALY, EBF1, SCP2, RPS17, TUBB6, IMMP1L, BBC3, MICOS10, NUCKS1, RPL35A, CRMP1, CDC26, CRABP1, CPED1, PTN, CENPW, ORC3, H2AZ2, PTPRZ1, TBPL1, IGDCC3, COX20, RPS10, SRSF2, JAM2, ACTG1, H2AC6, FGF17, ARHGDIA, ZIC1, MT-ND4L, RPS9, FGF13, CKLF, TMSB4X, ANAPC16, VIM, RMI2, GDI1, NKIRAS2, EFNA5, NR2E1, DOK5, APCDD1, RGCC, PTP4A2, CAPZA1, USP11, NPM3, ONECUT2, NDUFA7, RPS14, UBB, EDNRB, ATP2B1, CKS2, UBXN1, ID3, HBZ, RND1, KDM1A, STMN1, HIGD1A, FAM181A, EIF1B, IDH2, RBP1, UBE2C, CCNI, FGF8, NR6A1, AP1S2, NCALD, PCBP4, HMGA1, CDC42, EHBP1, ARL3, DDX5, MORF4L2, FSCN1, CHURC1, GLRX5, SUCLA2, TMBIM4, RTN4, RPS5, CALR, ITGAE, DNER, MRPL33, GLUL, CDK1, STMN3, CRYZL1, SGCE, MT2A, CITED2, SLC25A6, RPL32, SF3A2, CBX3, JKAMP, RPL37, SARNP, RNF26, HSP90B1, ETFB, RPL13A, LSM3, MT-ND3, SNRPD2, ACTB, ARGLU1, CDH2, DENR, SNRPE, TRIM2, RPL21, CLDND1, CCN2, TSPYL1, STMN4, RPS26, BARHL2, HSPB1, JAM3, CRB2, MAP2K2, EIF3F, ATP6V0B, RPS23, POR, RPL38, AKAP12, TOMM5, MAP1B, ATRAID, RGS5, SELENOK, LBR, SNRNP70, CDCA4, CCDC90B, CDKN2D, TIMM8B, HBA2, RHOB, PPP2R1A, PAX3, RACK1, EEF1A1, SSB, SSR2, ADNP, DNAJB6, KMT2E, PTX3, DDIT4, RTN1, RPS15, NOP53, SYT4, DDAH2, STMN2, RPL13, HBE1, SLIRP, ACTL6A, TOMM7, HSPA5, PODXL2, ARF1, CPE, PRDX3, RPL36, MRPS21, PSMA2, H2AX, RAB6A, DDX39B, GPM6B, RNF187, SMC4, PPP1R14C, COMMD10
Column: 41593_2020_794_MOESM3_ESM.xlsx-4_DE_Across_Areas_By_Individual-Unnamed_38
Caption: Supplementary Tables 1–12

Genes (267): CTHRC1, PCBP4, SSTR2, TUBB4B, MAP1B, CD82, INA, HES6, HDGF, RHOB, DCN, MT-ND1, ACTG1, TAGLN3, ID4, CDH11, MYLIP, CCN2, MEIS2, TTC3, TNNI1, MYL9, RTN4, DLK1, DUSP1, AKAP12, NKX2-1, HSPA5, MT-ND4, SOX2, YWHAZ, WLS, ONECUT2, NPC2, ARL6IP5, MT-ND2, IFRD1, MT2A, TMSB10, IPO5, PRRX1, RPS21, ANXA2, MSX1, GNL3, ATP1B1, TFAP2B, PCOLCE, APLP1, HBA1, DAPL1, COL5A2, JPT1, HSPD1, CST3, PMEL, BASP1, MYL6, MT-ND4L, TCF12, NEFL, ITM2A, CCL2, PPP1R17, SST, NRN1, ISL1, HEBP2, PTP4A2, CCN1, UBE2S, PITX2, CCDC80, GAP43, SPP1, IGFBP2, LAPTM4B, IER2, ACTC1, VCAN, EEF2, UBC, SRRM4, VIM, CRABP2, TXNL4A, NEFM, APP, SH3BGRL3, CRABP1, STMN1, SRRM2, NR2F2, HAPLN1, HOXB2, CALR, PDLIM7, ELAVL2, SEMA3A, NEUROD1, GLRX5, FABP7, GNG3, RGS5, MARCKS, ID2, AK1, RARRES2, FLRT3, PTN, DLL3, COPRS, SET, TERF2IP, SFRP1, TLE1, BAMBI, ARL4D, BTG1, TUBB2A, LUM, ALCAM, ATF4, SPARC, TUBB6, KLF6, NCAM1, SFRP2, METRN, GNG11, CRMP1, DAB2, S100A11, TTYH1, UBE2E3, ALX3, GADD45B, CRYM, EBF1, KLHL35, CD99, CPE, ZIC1, HBA2, NSG1, ANXA6, EIF1, ID1, TPT1, PKM, KDM1A, URI1, FGFBP3, SNRPG, HSPA1A, TPBG, RPL23A, VAMP5, HES1, NME2, HBG2, ALX1, DCX, YBX3, YBX1, SIX6, ECI1, TAGLN, TXN, CCK, FGF17, ITM2C, CITED2, SMS, SLIRP, RTN1, MGST1, HES4, VAMP2, DMRTA1, COL9A2, LGALS1, RPL34, TUBA1A, PRSS23, PSAP, ELAVL4, HBZ, FSTL1, IGDCC3, DRAXIN, SERTAD1, LITAF, CHGA, ALDH2, MAGED2, TGFBI, LIX1, SPRY1, SCG3, NKD1, HBE1, CXCR4, COL1A2, GPC3, TMSB4X, SPX, GPC2, S100A10, COL26A1, COL3A1, H1-10, STMN4, CCNI, L1TD1, SAT1, NHLH1, CAPZB, CYP1B1, CNTNAP2, RGS10, EMX2, MZT2B, JUNB, NR2F1, MAP2K2, BRI3, STMN2, HCRT, KLC1, EGR1, CKB, RND3, SYT1, COLEC12, MRFAP1, SNCA, IMPA2, SRM, SRSF9, STMN3, MIF, CLU, ATP6V0B, ATP2B1, CADM1, PAX6, SYT4, PPP1R15A, MLLT11, PCSK9, FOS, PRTG, ELAVL3, DCT, HNRNPD, VEGFD, HMGA1, ALDH1A1, MAFB, FRZB, SPOCK3, SNCG, THSD7A, RPL17, RNF187, GDI1
Column: 41593_2020_794_MOESM3_ESM.xlsx-4_DE_Across_Areas_By_Individual-Unnamed_46
Caption: Supplementary Tables 1–12

Paper: PMC8012207 (part 3 of 5)
